Paper: PMC9666651 (part 5 of 6)
Gene lists read by software from the paper's tables and supplementary files (Rummagene). Names were converted to human gene symbols, whatever the organism studied; row order is not kept.

Column: 41598_2022_24147_MOESM7_ESM.xlsx-WT14__hFK3-GeneID; 41598_2022_24147_MOESM7_ESM.xlsx-WT14__hFK3-geneSymbol
Caption: Supplementary Table S5
Genes (1724): VEGFA BIVM INTS8 NSMCE4A KCNK7 ZNF493 NKIRAS2 ILF2 ARL4A NIPSNAP3B SLC29A1 PGBD2 SCML1 ZNF557 NFRKB NMB UBXN8 RTF2 TUG1 DNLZ NDFIP2 PAN2 CDCA3 KIF18B ZNF302 DNM2 GON4L ATP8B3 C2CD2L PEX19 LIG1 MARF1 SYDE1 EIF3B SMG7 CIB1 FLYWCH1 FBXO17 MAN2C1 SEZ6L2 SLC35B2 EFNA4 ZNF43 PSME1 MBD1 C1orf54 SLC2A11 TRA2A ACD ZNF780A RNF216 EIF2B4 FBXO7 RALGDS ZNF195 FTSJ1 PRUNE2 TBC1D2B MYEOV WDR47 SUN2 JKAMP ARHGAP5 SIPA1L1 ZNF347 SNX1 REEP2 LIMA1 DMAP1 TMEM108 BABAM2 PCED1A WRNIP1 PRELID1 ZNHIT3 TCTN1 DCAF4 MARK3 SHC1 ARFIP2 ENY2 CEP76 MT1G ESYT1 SDAD1 AP1G2 ZC4H2 TMEM53 TMEM175 NUDT4 COL6A2 IP6K2 KIAA1958 ALDH6A1 BCKDHA CAMSAP2 ZNF607 EMC1 NR6A1 PIF1 CHTOP KANK2 VDAC1 ZNF419 SIK3 RPL11 ZFP37 ZNF7 CHAMP1 ULK3 SRP19 ZNF197 TRMT10B SLC39A9 VEZT SLC26A6 DPF1 NFKBIB SLC34A2 MAP4K4 METTL15 TTC39A FOXP1 CCL20 WDR46 BACC1 ZNF213 ATG16L1 TCF19 NUDT13 ZNF587 MPDU1 PTGES2 DIP2A PTPRK UBE2D3 GGT1 TMEM273 PSPC1 NDUFB9 ZNF33B TMEM134 ZNF138 TUBGCP2 RBBP4 GCSAM MSTO1 SSBP2 C2CD5 BEX3 ZCCHC10 BRD9 SMARCA4 HNRNPR CDIPT MICB STAT3 AMZ2 CNTN4 SYTL1 AHCYL2 ORC1 SRSF10 CSNK2B CELF2 FUBP1 BSDC1 PITPNM1 ZNF135 ODF2 PRKAG1 THADA CD63 PGF OGG1 SDF4 CIMIP2B GNAS FERRY3 FAM120A GLT8D1 TLCD5 ZFP91 CNIH4 TATDN3 PORCN UBAP2L GLYR1 CEP43 ADAM15 AP4B1 USP33 VCF1 CENPW AMOTL2 PAF1 PHYKPL ELAPOR1 AP1M2 WARS2 NTRK2 B3GAT3 ZNF189 APBB2 COA8 BCLAF1 UBOX5 SAXO6 ARHGEF10 NAT9 UFM1 LYSMD3 CYB561D1 IFT22 YY1AP1 GLYCTK GRK6 POLR2H EXTL2 ELP2 CCDC88A FKBP8 IDH3G GAREM1 VPS29 ACHE SEMA3B RPS24 PCDH19 GBF1 TMEM14C MAGI3 PPP4C BOC ATAD3A PPP6R3 HCST CIART TMEM219 PKD1 PMPCA POLR3E SHPRH SUPT7L ALPK1 RMDN1 ACSF3 P2RX2 OAZ1 FOXP4 RANGRF MR1 CLTA SPHK2 ZNF707 PPIL2 FAM110A DHX36 ZNF562 TLK2 LY6K STAP2 GPS1 ZDHHC6 FIGNL1 DGKZ INTS14 HPS1 SEC16A OGT PRR13 SLC25A27 MRPL11 PPP2R5E KBTBD4 ATG4D LETM2 PLCG1 BRF1 SRSF11 TOB1 NR2C1 C8orf58 ANLN NEURL2 CALCOCO1 WWC1 SLC35F4 NOL8 LTBP1 ZNF205 ZNF227 SLC11A2 CNBP DRC4 NPHP4 TAF1 STRA6 PHF6 SLC35B1 ZNF773 FAM228B RCE1 ZMAT1 CALHM2 ADAR DERL3 BANP HAUS7 PLEKHB2 RPS6KB1 LYPLA1 U2AF1L4 STK40 METTL26 ATG5 TCF4 PPP6R2 ASB9 ZMYND8 PIERCE1 NIF3L1 GOLGA7 NUSAP1 APRT NOS1AP DESI2 IFI27 DDX49 AFF1 POLDIP2 MANEAL PEX16 ACADM SETD4 SERF2 TRIM32 ZNF473 CDK5RAP1 PPP1R10 MLXIPL NCOR1 LMBR1L RNF40 ZNF142 ABLIM3 SEMA4G OSBP2 C7orf25 OLFML2B LST1 PPP1R3F POLR2M EIF6 TKT CCPG1 TPD52L2 PES1 FARP2 VPS28 SRA1 PKMYT1 ORC3 MATN2 ZFYVE27 CCDC74B TRPC4AP MITF CDC7 TOR1AIP1 AZI2 CIB2 AKTIP OGFOD2 CCNI2 IL18R1 PAQR6 KRABD3 BCL2L12 COPZ1 SEH1L CDK10 NCAPH2 CORO7 PAIP2 CYP39A1 SCARF1 ZNF280D MET CREBRF CSTF2 STEAP2 ZSCAN32 PER3 DTNBP1 ZNF410 QKI MED8 MICA RBFOX2 DEF8 PCNX1 ZDHHC14 TPGS2 CHURC1 SULF2 RAB40C VAMP1 ZNF518A PRNP POC1A KANSL3 MCM10 BRD8 MAGIX ABCC10 SLC6A6 SURF4 ZNF286A CLK2 EPB41L3 MIEF2 AAMP BEND5 PCID2 ESRRA DGKH DDR1 CEP70 MLST8 SYTL2 EFTUD2 POLM ISG20 MRPL42 RNF212 GNG10 PAPOLA AP2A2 STOML1 ICE2 ARMCX3 SECISBP2 RFC5 INVS TMEM127 PHF23 PXN DMPK SEC13 MFF DYNLRB1 SH3BP5 SLC25A39 ARMCX5 AP1B1 PICALM VRK2 HIPK2 PSMC3IP ITGA2 SETMAR MYADM ORAI2 TUBGCP4 MRPL55 PTBP1 CD83 TMEM132A HMGN3 RIC3 SEPTIN8 ST13 NPHP1 CKAP2 ACIN1 CEACAM19 PCMTD2 SRPK1 ZNF143 SLC44A1 GBGT1 CIRBP HAUS8 FOXM1 SLC25A44 MED15 TASOR ILF3 POMGNT1 PSRC1 MYNN KIF17 ITFG1 TOP6BL PEG3 BABAM1 RPS6KA4 LSR NECTIN3 ZDHHC16 URM1 INPP5J TOR2A SPTLC1 ZNF384 SERBP1 MPP1 URI1 C11orf68 PHF1 DHDDS ZFAND2B GTF2IRD1 PAAF1 CCHCR1 FMR1 GATAD2A HMGA2 RELA MAEA APTX FUS STX4 COBL NDUFA2 PDCD4 DDX39B PPP1R21 PTK7 TNIP1 VEGFB GYG2 PLEKHH3 COPA GHDC RABL2A CASP7 TTLL3 GUCD1 WDR44 AP3S2 THBS3 REPS1 TRIP10 DOCK1 LGALS9 MAN2B1 FAM89B COMMD7 ZNF3 MUTYH NT5C ZNF250 HARS2 PDLIM7 GMEB1 FAM222B FBXO44 IRF3 MED21 ANP32E FCHO1 SLC25A17 HSPG2 DMTF1 INO80E PUF60 METTL9 RCHY1 PJA1 CCNQ STRBP WDR76 RBM12 CTSC EPB41L1 NDUFB4 NCOA7 KNSTRN ZNF185 NDRG4 ALS2CL ZBTB35 NDOR1 RBM7 MAN1B1 TMEM216 ZNF83 BIRC7 MRPL58 PTBP2 DHPS RANBP1 ZNF343 GTPBP3 TRIM17 SNRNP70 SLC26A11 MAP7D1 ZNF627 GPR176 MARK1 HINFP CTNNB1 NCAPG HOMER2 COPS7B TBCE ABCE1 UXS1 PRXL2A ZNF317 RASAL1 IMPDH1 FLII TFE3 TCAIM GPX8 ANKHD1 DYRK1B MED6 EYA1 SRRT ADPGK SLC50A1 PDXDC1 ZNF200 RFXANK NDUFC2 MTHFD1L GPBP1 PPP1R12C ARHGEF40 CSTPP1 SCARF2 RCAN3 VAMP4 RIPOR2 PEX5 HDAC9 TM9SF1 POC1B-GALNT4 RAD23A SUN1 IL1R1 DCTN1 TNS1 FASTKD3 KLK8 PRPF40B CPT1C ZNF555 STX5 SLIRP TP53 ACSL4 ZNF670 WDR20 WDR62 TROAP PSME3 TGFBR3 POLR1B LMNA TBCA LARP4 IST1 EXOC7 TCEAL4 FHIT FKBP7 TP53BP1 NRGN ABHD14B ZNF276 MYBL1 KCTD15 MTA1 COMMD4 PIP5K1A DPP3 HNRNPK FUOM TSC1 GMIP NET1 SERINC5 C21orf58 MED24 NOXA1 DGCR2 RNF111 ZNF169 JADE1 APOL1 MTA3 FAM234A PALS1 ZNF346 KLHDC4 CCDC169 CDK5RAP2 VWA1 HDHD3 USP16 ARMC8 SHMT2 HLA-DPA1 NCAPG2 HIGD1A LCOR DDX54 DMXL2 HSD11B1L TMEM107 IL32 ATL2 RHBDF2 TPD52 FAM135A ZNF596 MPZL3 DYRK4 IFFO1 SLC9A8 FASTKD4 ELF1 HDDC3 TMCO1 MECR MEF2C OBSCN ATXN7L1 SPARC ZNF559-ZNF177 ICA1 LY6E GPNMB TCF12 IGSF9 ZMYM1 TLE5 C6orf89 TNPO2 SLC22A17 TOM1 ZNF18 GARIN5A NOLC1 BRD7 NFAT5 MIER1 EPN1 STUB1 SLC25A10 ST7L ATP5IF1 FAM156A ZFAND1 FKBP1B DYNLT1 ZMIZ2 MEIS3 CTNNAL1 MOBP PRR4 EFEMP2 SH3GL3 CASP8 TMEM128 ANKRD11 ZEB1 GLB1L ARHGEF25 HERPUD1 ZDHHC8 VPS54 POLD1 ZNF33A GCAT SCAF4 EPC1 PMS2 CDC27 ZNF568 CBX6 LIMCH1 SLC25A36 TICRR RIOX2 POLR3F SUPT20H STEAP1B PDE4DIP MGAT5B CLCNKB ROBO1 TSSK4 PAM WDR4 GSPT1 RABL2B FAM193A CWF19L1 CYB561D2 SLC38A6 ABHD11 CHFR TENT4B TECR ATP11A GTF2I EIF4ENIF1 MSH5 PRKACB AIF1L SEC14L1 ZIM2 HMG20A CAPNS1 STK36 RAB2B MFAP2 E2F3 CENATAC PRKAG2 TMX2 CNKSR1 EIF1AD TFCP2 RTEL1 SDCBP CDK20 PKP4 GLS2 ZNF177 ZNF746 CHRDL1 NDUFB8 MINK1 ACBD5 CARMIL1 ZNF433 DNAAF3 RPL18 MRPL52 KRCC1 MAGI1 PCYT2 MAP7D2 UPP1 SULT1A1 SMOC1 PTPN6 TRIM5 EIF4G3 PRPF4 EPHB6 PAQR4 ELOC TGFBR1 DALRD3 MASTL RSRC2 RBM26 DERL1 EME1 PEX10 TIAL1 ZNF133 BTN2A2 EML3 ARHGEF2 FSAF1 CASK BRMS1 TRMU BKGD TRIP12 CLCC1 TGIF1 CDK12 DTYMK SP1 R3HDM1 IL4R PSMG1 PEX11B USP46 ARMC7 ANKFY1 BRCA1 RPL17 ZBTB17 REPS2 RC3H1 SZRD1 TSC22D4 AGER MTHFSD RASAL2 ARHGEF26 DYRK1A ZFAND6 SELENBP1 RASSF8 BAX IRAK1 DYNC1I2 ZNF764 DCTN2 ANAPC15 SLC6A8 MVP ZFAND5 EEF1D SGSM3 THAP3 SCG5 DCAF7 TMEM59 SEC22C RIC8A BAZ2B STXBP2 CENPE IFITM3 PGS1 C21orf91 TEX10 CCDC107 TCF7L2 TSNARE1 MTERF2 GSTT2 ASPH AIFM2 BUB1 MSH6 EIF4G1 PSMB6 COPS2 CKLF CDV3 EPB41 MAPKAPK2 CCDC74A NEDD4 WHRN ATXN2L CBS PDE6B GIGYF2 WDR45 NRG3 PSMB3 BRSK2 TRIM69 TYSND1 MYLK TAFA3 CABYR SURF6 TFDP2 RBMX EWSR1 MGAT4A TCEAL9 OSBPL8 ING4 C15orf40 PARD6A NCOA3 ADAT1 PHRF1 PAX8 SCRN3 NRP1 SMAD7 FLT3LG SEPTIN6 TRIM26 TCTN2 TM2D2 PRORP ILK POLH CREM DCLK2 PNPLA8 BAG6 RASGEF1B ETNK2 PROM2 TGOLN2 PGAM5 BMP1 CEP97 ATF2 RABL6 REV1 PIGT ZNF771 PPRC1 PDIA5 PFN2 NREP DOCK7 RPL15 RPP21 PGAP2 CENPM SYN1 ZNF700 ODC1 TPM3 WDR31 SORBS2 NME7 AKAP8L EXOSC2 TMCC1 ATF7IP AFTPH ITPK1 NFKB1 APPL2 ZBTB8A NPL APOE PBK MCM8 FAM24B SGO2 UROD RWDD4 CCNJ ZNF23 PPP1CA STRN4 RAB34 NFE2L2 MOK HOXD8 SLC25A46 SHFL SLC29A4 RAB4A ELF2 MYH10 ARFGAP1 LTB4R2 RNH1 RAP1GDS1 SMOC2 DIS3L2 MED11 UTP15 ALG13 RFC1 NAA50 NDUFC1 TFPI2 RBBP5 ZYX UCHL5 SLC6A9 XRN1 RNF19B C12orf57 USP39 PTGS1 VPS72 NFYC BSCL2 TRAPPC13 CKAP2L ARMC9 INTS7 OPTN RICTOR RNF43 TMEM131L TGFBRAP1 SEC24B CALD1 ZNF280B AIG1 HYAL3 IFNAR2 PLSCR3 RHNO1 G3BP1 LYPLAL1 CCDC92 API5 POGZ ART5 SPATA20 THEMIS2 ZSWIM8 ZNF181 CELF1 ALAS1 EIF2AK2 TCOF1 RAP1GAP ZNF662 SLC43A3 THRA BRCC3 NPTN BIRC2 GPR137 MIB2 DDIT3 EVC JADE2 NCOR2 SOAT1 PHF10 ACSS1 RPS3 ARAF MINDY2 SLC4A3 MAP3K13 AKT3 MKNK2 SAP30L SMUG1 LACTB MYCBP RPL32 CHD4 ZNF226 ZFP90 HSD17B7 NOP16 ZNF124 ALKBH6 APOO RPL10 ELP4 WASHC3 SYNCRIP CD4 MELK ANKRD26 SFT2D1 MAP4K2 CUTA CLASP1 MACROH2A1 SCOC HECTD2 BACE1 FDPS CEP170 MTF2 TRMT2B EPHB2 AGRN SNX17 TENT4A CMTM3 POLDIP3 ARL6IP4 HCFC1R1 SLC16A4 CANT1 MVK TBC1D1 TSC2 RGL3 CECR2 SON NEK3 TRIQK RXRB CCDC125 GPRASP3 TMEM231 PHF21A FGFR2 DNA2 CTF1 STAT2 PEX11A ZC3H10 MSLN TLE4 GSN DRC11 KLC2 SMC2 CSNK1G3 IDH3B EMSY PDHA1 SMURF1 DBI E2F5 LDAF1 XRCC4 AZIN2 VBP1 URGCP HMMR TTC13 SYVN1 TIMM9 ZNF559 TENT2 SCP2 SNRPB PPP4R1 BMAL1 HDAC5 NDC1 HDGFL2 ZNF430 AURKB IKZF5 GMPR2 ANAPC5 ALOX5 TMED7-TICAM2 SLC35H1 ARPC3 PPM1B GUCY1B1 ELMO2 LAMP2 OSBPL2 RNF8 GEMIN5 IGF1R GBA1 PRRC2A SBNO1 DHX35 KLF10 CCDC138 CRTC3 ACY1 KCNC4 CTDSP1 BUB3 NKAPD1 NFKB2 STAU1 CCDC18 PPP2R2D HNF1B ABCB7 RBM39 ZNF747 MUC1 COG2 ZDHHC4 MTRF1L DCTN3 KDM5C MYL6B CHD1L SLC19A1 TMEM44 ABI1 BLOC1S2 CXCL1 ALKBH2 CHCHD7 CUL4A PTPRU BAIAP3 CTC1 HSD3B7 PIK3R2 ZMYND11 TRMT2A NSUN5 FST MOSPD3 ODF2L OLFML3 CD58 SLC39A13 SKP2 PXK PRICKLE1 PFDN6 PLIN3 AUP1 IBTK SREK1 JOSD2 GOLGB1 APOBEC3B PRXL2B TPT1 TNNT1 RALGPS1 TUBB6 PPP1R9A IPO4 ARHGAP33 USP19 CCNA1 CD101 ARID1A SORBS1 DCTN5 RYK FAM111A HROB CFAP410 CAPRIN2 FAM149A GLRX RNMT ST3GAL3 XRCC6 ENC1 ARRB2 TRPT1 CYB561A3 SMC4 KANSL1 PABIR2 ARHGDIA GLIPR2 TMCO6 ABTB1 PAX2 GCDH SERPINE2 ZSCAN18 KMT5B FDXR AKAP13 PACSIN3 KLHDC9 SMOX TBC1D32 ARID3B BTN2A1 STIL TSPOAP1 GAS2L1 PTOV1 GCH1 PSMC4 PDGFD NHERF2 KYAT1 PRIMPOL SURF2 BBS4 MRPS2 MTFR1L SPIN2B PRKCSH FPGS EIF4A1 CDC25B ZNF512 ZNF211 TBC1D16 REX1BD RHOT1 CASP9 ANKRD42 CRBN TAGLN3 PLAGL1 ARFRP1 BLM RBMS3 DOP1A SLC35A2 DAXX B4GALT3 SMPD1 DDX60L MBIP ASNS FAM219A RAB5A AFDN NHLRC4 TRAPPC3 NRM ARMCX4 ZCWPW1 CCDC181 COX11 TAF1C SIGMAR1 SF1 TRMT10A MAPK10 GPX4 CCDC68 MPPE1 BTN3A2 VPS45 FAM133B PASK KRT80 TRMT112 CUX1 KIAA1217 CAST MAPK9 DNAJC10 PARP3 TMEM171 ENTREP3 UMAD1 ATF3 PTMA MGST1 RBIS ADGRG1 MIEF1 HSP90AB1 E2F6 NUDT2 TMPRSS3 CFLAR MARK2 TXNDC16 C1RL MIGA1 CERS2 ZNF638 TCF7 TMEM71 SPATA33 IRF5 PLPPR2 SLC66A1 RNF32 DTX3 AP2S1 APH1A SCYL1 ALG10B PSMA3 ST6GALNAC6 EIF3C ZNF84 SYNE2 SUPT5H SETDB1 RPLP0 INCA1 CIAPIN1 AIRIM ZCCHC18 MLLT10 BAHD1 DYNLL1 KIF20B DACT1 MRPS34 ANKRD54 IDS PON2 C4orf46 NDRG2 ZC3H14 LDLR LAMTOR3 DEPDC5 RTN3 TCFL5 OSR2 TJAP1 SFI1 NOP2 SEC23B GLMP KCNMA1 CLINT1 SCNM1 RUSC1 HNRNPM TUBGCP3 ZFYVE1 FBXL5 POFUT4 WNK1 PCYOX1L PIGO EI24 DDX3X PHPT1 AMT APBB3 PSENEN NRF1 AGFG1 TDRD3 FN1 ELAC2 MSANTD2 ABI2 SYNRG PCBP2 IFT20 TNK1 PPP3CB TBC1D2 NOX4 PHF20L1 MBNL3 ECI2 MAD1L1 IGF2BP2 CNMD DUS4L NME4 MMS19 SLC25A29 ZMAT3 STRADB BRD1 HMGB3 STARD3 GORASP1 WDTC1 C12orf43 COX18 CBLL1 PATZ1 OS9 IMMT TTK ZNF20 TANC1 AP4E1 NCKIPSD TUBB DCAF5 EIF2AK1 RMC1 HAX1 ZWILCH FNBP1L SLC25A13 PMEL RFC2 NCOA1 MIER3 DLG4 ARPC1A XRCC3 BCOR FBXO21 TMEM218 ZNF444 SORT1 IFI27L1 MXRA8 UBXN1 SNRPD1 NDUFA5 ZNF30 ALG9 TRPM7 PHF19 MFSD1 FOSL1 ZNF714 STK38 UCK1 PSMD2 RPL28 GPANK1 ATP6V0A1 ISOC2 PNPLA6 DYNC2LI1 CLASP2 GPRASP2 ANKS3 KIAA1549 CDK13 HAUS6 ZBED5 GPATCH4 TMC4 SYT1 DNAJC4 MYO15B SH3D19 SAFB TMEM25 ZFP14 MAP7 HPS4 MAPK8 TMPPE EEF1B2 TSLIG1 TUT4 CLDND1 SLTM PIGC TSACC WDR13 DAZAP2 NCAPH PRKCQ ORC2 IKBKB PDCD6IP MAP2K7 STIP1 TGFA ZNF468 DENND10 KIF21B RHEBL1 MIF4GD DNM1 ZNF664 ARNT ZNF577 KCNIP1 REXO4 MGRN1 CCDC51 SERPINB1 SLC44A3 LPIN3 SLC29A2 PMF1-BGLAP MRS2 CEP170B CARD8 BEND7 SEPTIN5 PPIE CDC25C RNF121 TMEM130 CNN2 FAM161A TTC23 HSF4 CD164 CSF1 ZNF268 FUT3 CARS1 PQBP1 UBE2V1 SKAP1 HDAC11 PDLIM5 ZDHHC20 BTN3A1 MTCH1 DERL2 DLG1 CIZ1 PPME1 UBR5 ZNF140 EDF1 ASRGL1 DPH5 ATXN7L3 SMPDL3B GPBAR1 DDX11 FAM217B NDUFAF5 RALGAPB CPSF4 IFT122 RASGRP3 DBNL COX15 ATXN3 DCLRE1C ARRDC2 ARMCX2 NSFL1C SYAP1 ZGPAT SRGAP2 ACBD4 AGTPBP1 TRO UBE2A CBR1 MINDY1 SMARCAD1 MEIS2 POLD2 KREMEN2 NUBP2 SLC7A8 MORF4L2 BTN3A3 DLST ECSIT MYRF NAXD TMEM91 OAZ2 POGLUT1 SSR1 PGBD1 PSEN2 TMBIM4 PROCA1 IL17RE MEPCE

Column: 41598_2022_24147_MOESM7_ESM.xlsx-WT37__hFK3-GeneID; 41598_2022_24147_MOESM7_ESM.xlsx-WT37__hFK3-geneSymbol
Caption: Supplementary Table S5
Genes (1672): IMMT FAM193A PPP1R10 UXS1 EXTL2 RANBP1 RPP21 RAD23A PEX11A GMPR2 OSR2 CREM KLHDC4 C1RL TMEM134 ZNF37A TFE3 LY6E EMSY SMARCA4 C12orf43 VPS28 LIMA1 SLC25A39 FDXR LTBP1 ILK CALCOCO1 GPX4 DDX49 POLH EIF6 ZNF286A PRR4 LRCH4 RNFT2 CSTPP1 ZNF138 BSDC1 ST6GALNAC6 ARAF PRXL2A SPIN2B DHPS GLIPR2 SLC35H1 BEND7 CBR1 BMAL1 SLC12A2 IGF2BP2 BIVM NRGN BACC1 RBM7 IL17RE CYB5R2 ENC1 ZNF555 ZNF200 DIP2A SGO2 ITPK1 PSME1 DCAF5 TRPT1 RABL2A TUBGCP2 XRCC3 MPZL3 POLM DLST SLC43A3 RWDD4 ATG4D ZNF747 NPHP1 NCOA7 MINDY1 POLD2 CCDC181 PHPT1 EIF1AD BMP1 NRXN3 CTNNAL1 PTPRU ZNF568 PARP3 SIPA1L1 MINK1 BRSK2 DCAKD HAUS6 CORO7 DRC4 MED11 CIZ1 CCPG1 HINFP E2F3 CYP3A5 TPD52L2 DNLZ BCKDHA C1orf54 TCTN2 FSAF1 MFSD1 NRP1 BTN3A1 SRSF11 CD83 SCARF2 GLB1L EFEMP2 CERS2 PAN2 TCF4 PAM FAM222B API5 ZNF226 QTMAN CUX1 ATP8B3 PPM1B ILF3 MAN2C1 SUN2 NHERF2 ZCWPW1 LMBR1L TMEM53 HAUS8 ZNF124 DDX11 NOXA1 CHD4 ANKRD42 RPL18 PMPCA ABCB7 VEZT PAAF1 FAM217B MFF COPA SLC49A3 DHDDS TBC1D1 EVC CREBRF BRD8 FMR1 UBR5 ATF7IP MITF PKP4 MCM10 DTYMK CCDC88A OSBPL2 CIAPIN1 C2CD2L CFLAR EFNA4 SHFL FAM156A PLEKHH3 FLYWCH1 INO80E CDK12 POFUT2 LEMD3 ZNF638 COX15 EIF4G3 ALS2CL POFUT4 PRKCSH ZNF3 PRIMPOL NAA50 AGFG1 BRCC3 NFKBIB ZNF83 UCK1 SETMAR INTS8 ARHGEF26 TMEM108 ZNF587 OAZ1 BRCA1 MAGI1 RASAL1 IKZF5 BCL2L12 APBB3 SEH1L COL6A2 ARNT MYLK MTCH1 FAM111A LSR WNK1 CDIPT RASAL2 SELENBP1 SMPD1 ZBED5 AIRIM CPT1C NCAPG FERMT3 PDIA5 SMOC2 TRMT2A PHF10 CCT7 EPB41L1 RALGPS1 TMEM128 RPL15 ARMCX2 TUBB ARHGAP5 GLMP PLPPR2 TMEM171 SLC7A8 DYNLRB1 TECR MCM8 PSEN2 SORT1 CASK TNPO2 TXNDC16 SOAT1 ACSF3 HDDC3 FLT3LG KDM5C PRELID1 LDAF1 HECTD2 ARPC5 HYAL3 REX1BD POLR3F G3BP1 BOC MBIP NUDT2 MRPL55 MGRN1 MICB PTK7 OLFML3 NOLC1 CLK2 CDC7 ZNF674 TGFBR3 MICA CNTN4 ELF2 SURF2 SRP19 ZNF664 URI1 CTDSP1 HMGB3 PTBP2 SRSF10 RNF8 CANT1 SYT1 SDCBP PRPF40B SERINC5 ITFG1 ZNF205 MTA1 ZNF33A RALGAPB C15orf40 C11orf68 AP4B1 FOSL1 PEX19 SNX17 MLH1 ACBD4 MSANTD2 ZNF20 SUPT5H FDPS URM1 HDGFL2 DOCK1 TGFBR1 SAXO6 SLC25A46 POGZ SLC29A2 ZNF197 MAPK10 FAM110A STX5 DDX3X ZNF384 TPT1 NUDT13 UFM1 EFTUD2 TTLL3 HCN3 MAP3K13 KRT80 NDUFC2 GUCD1 RIPOR2 CARS1 EIF2B4 ZDHHC16 ZNF557 EIF3C CCDC138 PGBD2 PRXL2B TRIP12 LONRF3 NRF1 MAEA BRD9 ATG16L1 WWC1 PRPF4 RFXANK SLC25A17 PSMC4 KCNMA1 FBXO7 MTHFD1L ACADM GTF2I CLTA RELA FAM161A RNMT DRC11 QKI NME7 ZDHHC20 HIPK2 TP53 AIFM2 ZNF559 ANKFY1 SYVN1 SEMA3B TMCC1 AP3S2 ZNF444 GTPBP3 SH3D19 SPTLC1 NUBP2 DMPK CMTM3 TTC21A WHRN KIF20B RCHY1 RHOT1 PMF1-BGLAP PCYT2 VBP1 ZNF662 INTS14 ZNF347 LTB4R2 CFAP410 VAMP4 CYB561D1 CLASP1 THBS3 MAP4K2 ADAR TRMU EPB41L3 UPP1 ACSL4 MFSD2A SLC25A36 CEP170 MFAP2 ENY2 ZSCAN32 ATP6V0A1 PPP1R12C GPRASP3 DLG1 SCOC MINDY2 LYPLAL1 INTS7 CCNQ ZNF2 MEAF6 PPP4C C8orf58 BTN3A3 GOLGA7 IKBKB SCML1 LTK TMEM273 DMAP1 DBI ZNF84 NR6A1 STX4 ANLN ZMYND11 IDS NAXD NPAS3 KLF10 TBC1D2 CIB1 SYTL2 NDRG2 MYH10 NDFIP2 SLC6A9 ZNF30 DYNC1I2 SMUG1 ZNF670 NME4 NKAPD1 PXK SLC9A8 SON ALPK1 KIF21B CTSC PPIE SSR1 ARMCX3 SMC2 ZNF512 WRNIP1 WDR48 STEAP1B FOXM1 DYRK1A SERPINA1 MED15 C21orf91 HSP90AB1 PTBP1 MAP4K4 ZNF250 HSD17B7 SEC16A TUBGCP4 SERF2 AGA CNBP RXRB MUTYH IBTK RPLP0 TPD52 NFAT5 CRTC3 PHF1 ATP6V0B EIF2AK2 CNIH4 TP53BP1 NDUFB4 ZNF764 ZNF23 R3HDM1 PROM2 MTA3 ISG20 TRIP10 ZNF518A STRBP SYAP1 PPP6R2 SURF4 TLK2 TENT4A ANKRD26 TIMM9 STK40 LIMCH1 HLA-DPA1 GCDH BABAM2 RBMX RSRC2 MELK TM2D2 OGG1 DOP1A TGIF1 KANSL3 PPME1 FUBP1 EXOC7 TFPI2 USP16 ZNF140 ST13 FAM24B ZDHHC14 COA8 ADGRG1 GCH1 FAM228B PDCD6IP DGCR2 RPL17 ARID1A ARHGEF2 ARFIP2 ELMO2 ZNF18 MT1G INCA1 RTN3 IFT27 GSTT1 PPP3CB TRMT112 TYSND1 MIEF2 ZC3H14 CEP76 SNX1 POC1A POLR2M DERL3 BTN2A2 MAGED4 HNRNPM SMIM8 SLC13A3 CTNNB1 SYNCRIP GORASP1 PHRF1 HSD3B7 PARD6A MOK MOSPD3 TMEM216 SMAD7 KLC2 RUSC1 BTN2A1 POLR1B STK36 SEPTIN8 MVK WDR45 FARP2 ZBTB17 CLINT1 EDF1 SPHK2 GATA2 APOE HCFC1R1 NEK3 ZNF43 DYRK4 DNAJC10 E2F6 FAM89B AKT3 FAM133B XRCC6 KIAA1191 PTGES2 CDK5RAP1 ZNF773 APBB2 ING4 CRBN SULF2 CCDC51 ZNF33B PXN AFTPH TBCA CLASP2 GARIN5A PPP4R1 ESRRA RNH1 MAGIX BTN3A2 TUT4 BSCL2 CD40 ORAI2 KBTBD4 NOL8 STARD3 PABIR2 LDLR UBE2A PLSCR3 RHBDF2 ABTB1 MAPK9 GPBP1 CDK10 TM9SF1 NOX4 ZNF562 TMEM14C RMC1 DLGAP1 THEMIS2 ZYX TCEAL9 THRA PGAM5 CEACAM19 STOML1 APOBEC3B PPP2R5E ATAD3A ATP5IF1 BAIAP3 EME1 TGOLN2 GMEB1 KNSTRN TCFL5 SLC35B1 PPP1R3F PON2 FAM234A CELF1 LIN54 SCYL1 TRPM7 ZNF280D ZMYND8 TMEM132A DDX39B TMEM127 BANP ROBO1 MPDU1 RAB5A PACSIN3 COG2 REXO4 NFE2L2 PRRC2A SLC39A13 MRPL52 TMCO6 LIG1 EI24 OS9 TMEM25 DAZAP2 SLC19A1 PAIP2 SEMA6D GGT1 ZBTB8A ZNF274 DHX35 BCL11B FKBP7 TOM1 MAP2K7 TMEM71 FKBP8 PSRC1 LAMTOR3 RAB40C NOP2 CLCC1 KANK2 PRKAG2 TNK1 TPM3 RPL11 RFC1 ZNF227 CDK20 MEF2C ADPGK TMEM219 SRGAP2 RNF40 ORC3 MED21 NFRKB ZNF7 PMS2 FOXP1 FAM135A SUPT7L BBS4 TFDP2 GLRX ZNF700 IGF1R TJAP1 APRT PASK CDC25C TUG1 NCAPH2 GBGT1 AIG1 PPP2R2D AMT NTRK2 PCDH19 MRPS2 MARK1 NCOA1 ZNF142 TMED7-TICAM2 SLC25A13 ANAPC15 METTL26 ZFAND6 HARS2 KRABD3 PCBP2 ELP2 FBXO17 TMEM131L ZNF317 ODF2L VPS72 CYB561A3 SS18L1 DPH5 SEC24B CD58 PJA1 DCAF4 CEP20 PLIN3 MYADM AFDN KIAA1549 ZC4H2 ATXN7L1 MSTO1 SECISBP2 SORBS1 DEF8 SLC11A2 RAP1GAP DENND10 NRG3 SDF4 CBLL1 SLIRP STAT2 DLG4 DYNC2LI1 KYAT1 HPS1 ESYT1 CDCA3 ZFYVE27 CENPE APTX RYK TRA2A DNA2 HNRNPK NUSAP1 MYBL1 PFDN6 NKIRAS2 IL16 C7orf25 HDAC5 ANAPC5 PGS1 CSTF2 NEBL BAZ2B WARS2 TMEM231 KMT5B ZMIZ2 ARMCX5 IFT20 EWSR1 IL1R1 ZNF143 HERPUD1 ZNF577 CHCHD7 ANKS3 PSPC1 IFNAR2 RNF111 STAP2 ELP4 ZNF454 ZFP90 PTOV1 DYNLT1 POGLUT1 PPRC1 FUT3 ZC3H10 PGAP2 TRAPPC13 DCTN5 CECR2 STIP1 ACIN1 DPF1 LARP4 MTHFSD RABL6 AP2A2 BAG6 STAU1 MXRA8 PSME3 MAPK8 MGAT4A MGAT5B SRRT FPGS ZFP91 TMEM218 TSC1 BRF1 CUL4A MSH5 JKAMP ADAM15 ZNF559-ZNF177 SNRNP70 TFCP2 ARHGEF10 WDR47 ZNF268 VAMP1 SLC44A3 PEX5 ZNF177 PSMB6 PIGC VWA1 ZNF133 MASTL RIPOR1 ZNF707 PCMTD2 ATF3 CSNK1G3 RBFOX2 CDK13 GIGYF2 MRPL42 PTMA ARPC3 B4GALT3 DCTN2 AIF1L CHD1L RINL DMXL2 GPRASP2 CELF2 AKAP13 ARMC8 PMP22 GAS2L1 GUCY1B1 NMB CCL20 SYDE1 MVP FTSJ1 NCAPG2 ZSCAN18 WDR20 RBMS3 UTP15 MAN2B1 TBC1D16 TSC2 ICE2 SLC4A3 IFFO1 EDA KCNC4 PFN2 RPS6KB1 CHTOP HECW2 PER3 MYL6B PSENEN MIER1 ZWILCH UBXN1 CABYR LY6K KCNK7 PEX11B ACY1 SH3BP5 DDR1 LST1 OSBPL8 WDR4 RNF19B PRNP CKAP2L PCID2 APOL3 SERINC4 MBD1 CDKN1C CENATAC SEC23B GATA3 SLC66A1 RPS24 APOL1 VPS45 HNRNPR RC3H1 DERL1 TTC13 RASD1 HSD11B1L FAM219A AP2S1 STX1A DCTN3 DYRK1B ZNF343 ZNF189 UBE2D3 PKMYT1 GSPT1 HPS4 TSNARE1 HDHD3 LYPLA1 PPP1R9A NDUFA5 CARD8 NPTN SEC13 METTL15 SMURF1 ZCCHC10 FNBP1L YY1AP1 CALD1 SRPK1 MKNK2 AZI2 SCAF4 LYSMD3 MRPL58 ZNF771 RABL2B KANSL1 MLST8 FBXO44 REEP2 PICALM AHCYL2 PHF21A TUBGCP3 KCTD15 LAMP2 NFATC2 MMS19 WASHC3 ST7L MAD1L1 GNAS STRN4 PES1 TCAIM CKLF ST3GAL3 COPS7B CKAP2 IDH3B TMEM44 MPPE1 DOCK7 SERPINE2 GLYR1 CHAMP1 PAF1 SNRPD1 TAF1C TRMT2B POU2F2 ENTREP3 APH1A MSH6 ZNF211 BIRC2 PPP1CA CCDC74A MAN1B1 SRA1 RICTOR ZNF195 VPS29 C2CD5 PIGT RANGRF CARMIL1 DERL2 USP39 DESI2 DDIT3 SP1 CASP9 FBXO21 GPATCH4 CDV3 TSC22D4 RIC8A MED24 MLLT10 REPS2 TRIM2 MR1 RBBP5 TMPPE ECSIT ABHD11 MRS2 DGKH SETD4 NSFL1C ECI2 FN1 EIF4G1 NOS1AP DNAJC4 NDUFC1 RFC2 MARF1 RBM26 CASP7 ATL2 HMGA2 RGL3 FUOM NDUFAF5 COPS2 BAHD1 GBA1 CTC1 RPS3 ODC1 TANC1 CALHM2 URGCP TLE2 TMX2 ZDHHC4 EPC1 ABLIM3 SNRPB CAPNS1 RNF212 LMNA NFKB2 DGKZ ELF1 HAX1 WDR76 DDX54 ATG5 C12orf57 ATF2 ZFAND2B CCNJ ARL4A SLC29A1 PSMC3IP PITPNM1 CPSF4 CBX6 ODF2 BKGD ABCE1 SREK1 ATXN2L SFI1 USP33 ARFRP1 ZFP64 PEX10 SLC25A10 PAQR4 KIF17 CCDC107 CDK5RAP2 SCRN3 NCOR2 GPR137 ZNF566 LETM2 DCLK2 RCE1 MYRF SF1 GATAD2A COX11 PLCG1 VEGFA PCED1A EPB41 APPL2 POLD1 RPL32 SLC22A17 CNN2 BEX3 CEP97 SMARCAD1 BUB3 PATZ1 COBLL1 ANKHD1 MAGI3 FGFR2 TRPC4AP ZNF135 DACT1 TAF1 UCHL5 GLS2 PRKACB CCDC92 MAPKAPK2 HFE ANP32E KRCC1 TKT ZMAT3 ARL6IP4 ACHE STAG3 NDUFB8 DEPDC5 PPP1R21 RTEL1 ICA1 AZIN2 NCOA3 TNS1 TMCO1 TTC23 VCF1 KIAA1958 COPZ1 ZNF468 SHMT2 FERRY3 CEP170B PQBP1 RCAN3 PSMA3 ALG13 PNPLA8 ANK1 RMDN1 ANKRD11 SKP2 CAST NCAPH NIF3L1 NCOR1 TUBB6 ZMAT1 REV1 SMOX MTERF2 PPIL2 PORCN VPS54 FOXP4 SLC25A44 PRUNE2 OLFML2B BEND5 MIGA1 MTRF1L GAREM1 SLC35B2 CCDC18 HDAC9 GOLGB1 TCOF1 SCP2 RPS6KA4 PPP6R3 ABI1 IL4R SLC25A27 SPATA20 SYNRG TYMP TLE5 ZNF746 SERPINB1 POMGNT1 SURF6 FAM149A FCHO1 PDE6B JADE1 TMEM59 PALS1 EXOSC2 SPATA33 SAFB IPO4 TGFBRAP1 RBM12 TLE4 AURKB E2F5 TMEM175 ALG10B GPNMB SLC25A29 DTX3 AP1G2 DCLRE1C TCTN1 WDR46 SCNM1 ABI2 NDC1 WDR13 RRAD TNIP1 CIRBP HMGN3 NET1 NREP ILF2 TLCD5 ZDHHC6 MIER3 OGFOD2 STIL EIF3B SLC2A11 NOP16 EIF4A1 MYO15B PSMB3 RIOX2 SMOC1 EDN1 NDUFB9 FAM120A PHF19 EEF1B2 HSPG2 PUF60 ASB9 PDXDC1 OPTN ALKBH2 LGALS9 ARMCX4 RPL10 FKBP1B CHFR COMMD7 TCF12 PSMD2 HMG20A UBOX5 ZNF213 TRIM26 ACD ARRB2 AAMP POLDIP2 ALKBH6 MIEF1 SUN1 RTF2 IFI27 NAT9 TBC1D2B PCNX1 PHF23 SEPTIN5 ATXN3 SLC29A4 SAP30L NFKB1 FAT4 EPN1 PGBD1 SEC14L1 NSMCE4A PDHA1 GEMIN5 ABHD14B GPX8 AKTIP ZFAND1 PDGFD CWF19L1 TMBIM4 PEX16 RFC5 PTPRK SLC39A9 ZNF780A COMMD4 PRR13 ZFP37 GLYCTK ELAC2 CCDC125 RAB34 CENPW EMC1 P2RX7 ALG9 ZIM2 RASGEF1B NDUFA2 GHDC MRPS34 WDR62 ZSWIM8 CYB561D2 PHYKPL TTK SIGMAR1 CD101 MECOM ZNF302 GNG10 MED6 FBXL5 IP6K2 BCLAF1 GTF2IRD1 AMOTL2 CLEC16A UBE2V1 PNPLA6 TRO NIPSNAP3B DYNLL1 ZMYM1 ARRDC2 RAB4A ZNHIT3 ZNF714 SLC35A2 NSUN5 KIAA1586 TROAP CSNK2B EIF4ENIF1 ELOC AP1B1 HSF4 MBNL3 BUB1 U2AF1L4 FLII CEP43 DHX36 TRAPPC3 PTPN6 PEG3 TCF19 IL18R1 TOP6BL GRK6 PIK3R2 PGF MUC1 ALAS1 CIAO2A BAX IFITM3 PKD1 ZNF473 CDC25B USP19 CHURC1 C6orf89 CENPM CAPRIN2 ASRGL1 SLC26A6 RASSF8 AMZ2 MATN2 SLC6A8 EDRF1 CBS ARHGDIA ADAT1 RALGDS RBIS MACROH2A1 SLC38A6 ASNS B3GAT3 PLAGL1 HAUS7 TRMT10B GPS1 GNG2 TOX3 CXCL1 TMEM91 SHC1 TSLIG1 ARMC7 POLDIP3 IRAK1 AUP1 TRIQK RASGRP3 IDH3G MYNN STEAP2 NPHP4 HCST FASTKD4 MARK3 TEX10 EEF1D TCF7 FASTKD3 INPP5J NPL PLEKHB2 AGTPBP1 HDAC11 MEIS2 ZNF276 TMPRSS4 CCHCR1 THADA RBM39 STUB1 ZNF419 DNM2 MTFR1L HIGD1A MAP7D1 MARK2 BCOR ZGPAT SDAD1 APOO AFF1 AP4E1 OAZ2 CD63 GSN SGSM3 IFT22 HOXD8 TCF7L2 ASPH IFT122 BRD1 PRICKLE1 ZBTB35 ZNF433 ZEB1 STXBP2 ARFGAP1 BACE1 NUDT4 MTF2 NECTIN3 TPGS2 ZNF430 DMTF1 GPANK1 OGT HOMER2 SMC4 IMPDH1 JOSD2 TASOR EPHB6 ANKRD54 GBF1 MANEAL REPS1 STAT3 TMEM107 DAXX IL32 OSBP2 CSF1 AKAP8L RPL28 SBNO1 SZRD1 PROCA1 POLR2H PIP5K1A TCEAL4 MEPCE PSMG1 ZNF181 MORF4L2 ISOC2 ARID3B NFYC UROD SLC44A1 SULT1A1 PBK MECR TMC4 MRPL11 SIK3 CIART RAB2B ATXN7L3 SEC22C VEGFB MET POLR3E RAP1GDS1 SEPTIN6 POC1B-GALNT4 ZFYVE1 UMAD1 TIAL1 PDLIM7 DALRD3 STK38 EIF2AK1 BABAM1 SERBP1 PHF20L1 BRMS1 RNF121 IFI27L1 DBNL SUPT20H MED8 DPP3 UBAP2L LCOR FHIT CDC27 ARPC1A CHRDL1 ACSS1 ZDHHC8 VDAC1 PRKAG1 EML3 FST ETNK2 IST1 FUS CLDND1 IRF3 ULK3 ARHGEF40 EPHB2 GMIP GLT8D1 BRD7 AGRN THAP3 MIB2 NDOR1 C4orf46 SCARF1 XRN1 C21orf58 TDRD3 RBBP4 CTF1 ACBD5 TICRR TRIM5 CUTA ATP11A NDRG4 SLTM TATDN3 PDLIM5 ZFAND5 KIAA1217 PAPOLA HIVEP3 SETDB1 TENT2 PRSS23 SHPRH SPARC PKD2L2 CNKSR1 TBC1D32 GYG2 PDCD4 SSBP2 SMG7 PHF6 TRIM32 GCAT SLC50A1 TENT4B KIF18B ZNF410 LACTB NR2C1 CEP70 BLOC1S2 PIERCE1 COX18 SYNE2 CD164 RNF216 GON4L CAMSAP2 CD14 GPR176 NCKIPSD WDTC1 METTL9

Column: 41598_2022_24147_MOESM4_ESM.xlsx-Genes_elevated_x2_in_hFK3-Unnamed_0
Caption: WT37 (see Fig. S1) shows that they are related to epithelial differentiation (see Table **S2**)  Supplementary Table S2
Genes (339): RAPGEF3 MT1G PDZK1 KRT23 CPNE4 PGBD5 VTCN1 ZNF165 RAB19 EPHA1 DMKN CLDN7 GPRC5A HERC6 GATA3 SACK1F M1AP FOXE1 ATP2C2 C1QL3 TNFRSF11A AGR2 PRRG2 OCLN MYH14 PAK6 LIX1 CAPN13 AREG IQANK1 ARHGAP40 PTER DNAJC6 BICDL1 STYK1 NIPAL1 FRMPD4 C8orf34 FOXA1 INPP4B LYPD6 MPZL2 SEMA3E KRT17 IL1R2 S100A5 KCNK6 ACKR2 CD274 DNAJC5B PKMYT1 ANKRD2 COBL PROM2 ADAMTSL3 MUC20 DIAPH1 SLC44A4 IL36R RNF183 NCEH1 EPGN PROM1 PLAU SAA1 CAST CPM MFSD6L CCL28 SH3YL1 CCN1 KPNA7 CR2 TMC5 C4orf36 ESRP1 CEP290 ELMO3 MBP RCC1 S100A14 THRB RNF223 CNGB1 KRTCAP3 FAM3C LY75 BEAN1 TTC22 GJB4 SDR42E1 CST6 SCNN1A HS3ST1 RASAL1 IRF6 WFDC2 SCNN1G PRRG4 ZNF185 KLK7 WWC1 C11orf16 KRTAP2-3 GPR160 NBEAL2 SYT16 MACC1 OVOL2 C6orf132 MISP CDC50B RGL3 FERMT1 TGFA CCDC9B SH2D3A SPINT1 HLA-G RBBP8NL ELFN2 SACK1H SCEL TMEM51 RAB42 PRRG1 LAD1 P2RY2 PKP3 SNCG DEPDC1B MUC1 MAPK13 GPR15 C1orf116 MARVELD3 PSG4 UNC13D RAET1L DSG2 TMEM125 TMEM40 MROH6 HLA-DOB TC2N MT1E PRR15L PRSS8 FRK LNPEP PPBP TMPRSS4 CTAGE4 TMEM62 MYEOV MYO3B ALS2CL KCNJ1 PLCXD3 PRSS22 AKR1D1 TMEM213 PRSS1 CREG2 NECTIN4 FA2H ELOVL7 PKIB SFN FBXO27 GALNT3 AP1S3 GSG1 KRT7 PLA2G4F ZMYND15 MNMIP1 TMEM45B MST1R ARFGEF3 NCMAP KRT86 BHMT ESRP2 ADGRF4 DMC1 KLK6 SFTA2 PLS1 CLDN16 ILDR1 KRT8 DAPP1 ADGRF1 ACOXL PKP2 ANXA3 GJB1 FHDC1 VAV1 KDF1 SLC14A2 MPZL3 CDS1 ITGB4 TPD52 ITGB8 LAMC2 TMEM265 BSPRY PRSS16 SLPI NXNL2 MYO5C COXFA4L3 SYBU KRT18 TMEM236 CXCL5 VGLL1 CRYBG2 KCTD4 IL33R EPCAM RBM47 TMPRSS13 CLDN6 F11R AIF1L CWH43 TMEM61 C6orf15 SLC26A2 GPR87 TFAP2A F2RL1 DEFB1 SPINT2 GCNT1 ARID3A GRHL2 KLK5 SLC2A12 PTAFR SLC44A2 L1CAM SIRPG ANKRD22 MELTF PRPS2 MUCL3 ALDH3B2 KRT34 AOC1 SLC27A2 MYO5B LAMB3 GJB3 RGS18 CGN TCN1 CCNI2 TSPAN15 KLK10 CDH3 MAB21L4 MAL2 KRT80 WNT7A CDSN FGFBP1 MYO16 CTAGE15 GJB5 FBP1 CXCL16 GRHL3 PADI2 VWA2 RP1 EHF CXCL1 MAP7 ARHGAP18 EPPK1 PLD5 GBP6 KCNS1 AP1M2 TM4SF18 F3 CDA ERBB3 NLRP3 CNKSR1 KRT81 PDCD1LG2 TSPAN1 SOWAHB ERVMER34-1 LMTK3 CCN6 RAB17 ARL11 ARTN LRG1 CBLC ANO9 ITGA6 GPD2 CDH1 TACSTD2 LAMA3 FOXA2 EVPL PGCKA1 IGFBP3 RNF182 PKP1 OVOL1 SLC52A3 B3GNT3 ZBED2 FHIP1A CLTRN RAB25 DPP4 SRD5A2 ADGRG5 EDN1 C1orf210 ENTPD2 OR2A4 UPK1B TNFRSF21 ATP11A DCAF12L1 ST14 MUC4
